Paper: PMC3375024
Source: Rummagene, which extracts columns of genes from supplementary tables. Genes are given as human symbols even where the study used another organism, and not in the table's order.

Column: v1.xml-Table_1-Unnamed_0
Genes (15): ACSL1, CEBPA, CEBPB, CFD, CYP4B1, FABP4, GPD1, LEP, LIPE, LPL, NFYC, PC, PCK1, PPARG, SP3
